Paper: PMC6197743
Source: Rummagene, which extracts columns of genes from supplementary tables. Genes are given as human symbols even where the study used another organism, and not in the table's order.

Column: mmc2.docx-2-balance_state_all_16_samples_together_1
Caption: Supplementary material
Genes (54): ACP2, FAU, RPL10, RPL11, RPL12, RPL13, RPL14, RPL15, RPL17, RPL18, RPL19, RPL21, RPL22, RPL23, RPL24, RPL26, RPL27, RPL29, RPL3, RPL30, RPL34, RPL35, RPL36, RPL37, RPL38, RPL4, RPL5, RPL6, RPL7, RPL9, RPLP0, RPLP1, RPS10, RPS11, RPS13, RPS15, RPS17, RPS18, RPS19, RPS2, RPS21, RPS23, RPS24, RPS25, RPS26, RPS28, RPS29, RPS3, RPS4X, RPS5, RPS6, RPS7, RPS8, RPS9
